Paper: PMC7336704
Source: Rummagene, which extracts columns of genes from supplementary tables. Genes are given as human symbols even where the study used another organism, and not in the table's order.

Column: TableS2.xlsx-S2-Table_S2_List_of_CD46_and_C3aR_target_genes_curated_experimentally_and_from_literature_respectively
Caption: list of C3aR targets in myeloid cells and sourced IFN-α/β signaling genes (Reactome: R-HSA-909733) (**Table S2**)
Genes (303): AARS1, ABCE1, ACSL4, ACSS1, ACTN1, ADO, ADORA2A, AEN, AGO2, AKTIP, ANKRA2, APOL3, ARID4A, ARL6IP5, ASNS, ATOSA, AUTS2, BCL11B, BCL2A1, BIRC2, BMI1, BNIP3L, BTG3, BTN3A1, BTN3A2, C1orf56, C2orf42, CAMSAP1, CBLB, CCDC28A, CCDC86, CCL20, CCL4, CCL4L1, CCL4L2, CCND3, CD109, CD40LG, CD69, CDC14A, CDC25B, CDC42SE1, CDK5R1, CDKN2D, CEBPB, CHSY1, CLIC1, COQ8A, CPD, CREM, CRY1, CSF2, CSRNP1, CTDSP2, CYTH1, CYTH4, DCTPP1, DDX21, DHRS13, DNTTIP2, DUSP18, DUSP2, DUSP5, DUSP6, EBNA1BP2, EDAR, EEF2K, EGR1, EGR2, EGR3, EIF1, EIF3C, EMP1, ENO1, EPHA4, EPOP, ERCC5, ETF1, EVI2A, EVL, EZH2, EZR, F5, FABP5, FASLG, FBLN7, FGD3, FGF9, FLI1, FLNB, FLOT2, FLT3LG, FOSB, FOSL1, FYB1, GADD45A, GCNA, GEM, GFI1, GFOD1, GIMAP2, GLRX, GNPDA1, GPAA1, GPC2, GPR171, GPR183, GPR65, GPT2, GRAMD1A, GTPBP4, HAVCR2, HIF1A, HIVEP3, HK2, HNRNPAB, HSP90AB1, HSPE1, HSPH1, IER3, IFNAR2, IFNG, IFNGR2, IL13, IL3, IL5, IRF4, ITGAV, ITGB7, JARID2, KCNA3, KCTD12, KDM6B, KIF21A, KLF10, KLF13, KLF2, KLF3, KLF9, KLHL22, KLHL24, LAMTOR4, LDLR, LDLRAP1, LFNG, LRRC8B, LTBP4, LUZP1, M6PR, MAK16, MAP2K3, MAPRE2, MAT2A, MATK, MBNL2, MGAT4A, MICB, MINPP1, MPZL2, MPZL3, MRPL17, MRPS17, MRTO4, MTCL2, MXD4, MYB, MYC, NAB1, NAB2, NABP1, NAMPT, NARS1, NBPF8, NDFIP2, NDUFAF4, NDUFV2, NET1, NFATC1, NFIL3, NFKB1, NHERF1, NIPAL3, NLRC3, NME1, NOLC1, NOP10, NOP16, NR4A2, NR4A3, NUB1, NUP88, NXT1, OGA, OTUD4, P2RY8, PAICS, PAK1IP1, PCMTD1, PELI1, PER2, PFKP, PHF6, PHLDA1, PHLDB1, PIK3CD, PIK3IP1, PIK3R5, PIM2, PKIA, PKM, PLPP6, PMAIP1, PNO1, POU2AF1, PPAN, PPAT, PPRC1, PPTC7, PRDM8, PRMT2, PRNP, PSAT1, PSIP1, PTPN22, PTPN4, PUM3, PUS7, RASGRP2, RBM33, REL, RGCC, RGS16, RIPOR2, RNF125, RPF2, RRP15, RRS1, RSRP1, SACS, SASH3, SC5D, SCARB2, SDCBP, SEMA4C, SERPINE2, SERTAD1, SFPQ, SFXN1, SGK1, SIAH2, SLA, SLAMF1, SLC1A5, SLC25A19, SLC3A2, SLC7A1, SLC7A5, SLIRP, SOX8, SPAG9, SPRY1, SRFBP1, SRGN, SRPK1, SSH2, STARD4, STK36, STK38, STMN3, SUN2, SYNJ2, TACC3, TAGAP, TARS1, TCP11L2, TFRC, THBS1, TMEM204, TMEM88, TNFRSF1A, TNFSF8, TOB1, TOMM34, TOMM40, TOR1AIP1, TRABD, TRAF1, TRIB1, TSC22D3, TUBA1C, UBA7, URB2, UTP4, VMP1, VSIR, WDR12, WDR43, YARS1, YES1, YPEL2, YPEL3, ZFR2, ZNF593

Column: TableS2.xlsx-S2-Unnamed_5
Caption: list of C3aR targets in myeloid cells and sourced IFN-α/β signaling genes (Reactome: R-HSA-909733) (**Table S2**)
Genes (23): CCL22, CCL5, CD22, CD74, CDH1, CFB, CIITA, CX3CR1, CXCL16, CXCL9, F11R, IFIT2, IFIT3, IRF4, IRF7, ITGB7, KLRD1, RGS1, RGS2, SOCS1, SOCS6, STAT1, STAT2

Column: TableS2.xlsx-S2-Unnamed_7
Caption: list of C3aR targets in myeloid cells and sourced IFN-α/β signaling genes (Reactome: R-HSA-909733) (**Table S2**)
Genes (70): ABCE1, ADAR, BST2, EGR1, GBP2, HFE, HLA-A, HLA-B, HLA-C, HLA-E, HLA-F, HLA-G, IFI27, IFI35, IFI6, IFIT1, IFIT2, IFIT3, IFITM1, IFITM2, IFITM3, IFNA1, IFNA10, IFNA13, IFNA14, IFNA16, IFNA17, IFNA2, IFNA21, IFNA4, IFNA5, IFNA6, IFNA7, IFNA8, IFNAR1, IFNAR2, IFNB1, IP6K2, IRF1, IRF2, IRF3, IRF4, IRF5, IRF6, IRF7, IRF8, IRF9, ISG15, ISG20, JAK1, MX1, MX2, OAS1, OAS2, OAS3, OASL, PSMB8, PTPN1, PTPN11, PTPN6, RNASEL, RSAD2, SAMHD1, SOCS1, SOCS3, STAT1, STAT2, TYK2, USP18, XAF1

Column: TableS4.xlsx-S4B-Table_S4B_Genes_induced_repressed_by_SARS-CoV2_that_are_affected_or_unaffected_by_Ruxolitinib_data_from_GSE147507
Caption: be the top candidate for normalization of the SARS-CoV2 gene signature (Figs. 4A-B and **Table S4A**)
Genes (317): ABHD13, ACER2, ADAM8, ADRB2, ALDH3A1, ANKRD12, AP3S1, ARHGAP5, ASB2, ATG16L2, ATP5MF-PTCD1, BCL2A1, BCL2L11, BCL3, BIK, BIRC3, BLOC1S5, BMP2, BORA, BPGM, BST2, C1D, C1QTNF1, C1R, C1S, C3, CAPN12, CAPS, CCDC122, CCDC74A, CCL20, CCNG1, CCNO, CDC42EP2, CDKN2C, CENPA, CENPH, CEP44, CES1, CFAP96, CFB, CISD2, CORO1A, COXFA4L3, CRCT1, CSF2, CSF3, CSTB, CXCL1, CXCL2, CXCL3, CXCL5, CXCL6, CXCL8, CYP27B1, CYP2B6, CYP4F3, DBP, DDX28, DHX58, DNAJB4, DRAM1, DTD2, DTWD1, DTX2, DUSP4, DXO, EDN1, EFCAB7, EFNA1, EHD1, EPHA4, EPSTI1, ETFRF1, EXTL2, FABP6, FBXW10B, FEZ1, FNDC4, FOSL1, FOXQ1, FRRS1, G0S2, GALNT4, GCNT4, GPNMB, GPR176, GPR75-ASB3, GSTA4, GULP1, HBEGF, HCAR3, HELZ2, HEPHL1, HES4, HHLA2, HMGN5, HMMR, HOOK1, HSD17B3, HSF4, HSH2D, HYAL1, ICAM1, IER3, IFI27, IFI35, IFI44, IFI44L, IFI6, IFIH1, IFIT1, IFIT3, IFITM1, IFITM10, IFITM3, IFT74, IGFL1, IKBKE, IL1A, IL1B, IL32, IL36G, IL6, IL6R, IL7R, IMPA2, INHBA, IRAK2, IRF2BPL, IRF7, IRF9, ISG15, ITGB3BP, KCNG1, KIF20B, KRT15, KRT23, KRT4, KYNU, LCA5, LCN2, LENG9, LGALS9, LIF, LIPT1, LMBRD2, LTB, LY6D, LYPLAL1, LYSMD2, MAB21L3, MAD2L1, MAF, MAFF, MAP3K8, MCOLN3, MICOS10-NBL1, MLPH, MMGT1, MMP1, MMP13, MRGPRX3, MSLN, MX1, MX2, MYEOV, MYLK, NCCRP1, NCF2, NDC80, NEDD9, NFKB2, NFKBIA, NFKBIE, NFKBIZ, NME1-NME2, NPIPA7, NUDT4B, OAS1, OAS2, OAS3, OLFML2A, OSBP2, OTUB2, PARP12, PARP9, PBLD, PBX1, PDF, PDGFB, PDZK1IP1, PFDN4, PHEX, PI3, PID1, PLAT, PLAUR, PLSCR1, PMF1-BGLAP, POU2F2, PPAN-P2RY11, PPP1R3C, PRDM1, PRKACB, PROS1, PRR15, PRSS3, PSMB9, PSMG4, PTAR1, PTCD1, RAB15, RAB30, RAD54B, RAET1L, RASD2, RBM14-RBM4, RELB, RELT, RGCC, RHCG, RHOF, RHOV, RND1, RNF122, RNF139, RO60, RPL17-C18orf32, RPS10-NUDT3, RWDD2A, S100A7, S100A9, S100P, SAA1, SAA2, SAMD9L, SAMHD1, SASS6, SCNN1B, SCOC, SELENOP, SENP7, SENP8, SERPINA3, SERPINB1, SERPINB2, SERPINB4, SESN3, SGPP2, SLAMF9, SLC16A13, SLC25A19, SLC25A37, SLC35F5, SLC6A14, SLF2, SLITRK6, SLX4IP, SMIM19, SMPDL3A, SMTN, SOCS3, SOD2, SPC25, SPRY4, STC1, SULT1A4, SULT2B1, TCIM, TCN1, TFCP2L1, TGFB3, TGIF2-RAB5IF, TGM1, TGM2, THBD, TINCR, TLCD1, TLR2, TMEM117, TMEM135, TMEM171, TMEM60, TNF, TNFAIP2, TNFAIP3, TNFRSF6B, TNIP1, TP53INP1, TRIM47, TRIML2, TSC22D3, TSEN15, TTLL11, TUBA1C, TUBB3, TYMP, UBD, URGCP-MRPS24, USP1, VAV3, VTCN1, WNT4, XAF1, XDH, ZBTB12, ZC3H12A, ZCCHC10, ZNF117, ZNF138, ZNF180, ZNF354B, ZNF493, ZNF518A, ZNF813, ZP3

Column: TableS4.xlsx-S4D-Table_S4D_Genes_induced_repressed_by_Ruxolitinib_in_MCF7_cells_data_from_GSE131300_or_by_systemic_Baricitinib_in_mice_data_from_GSE61555
Caption: be the top candidate for normalization of the SARS-CoV2 gene signature (Figs. 4A-B and **Table S4A**)
Genes (117): AIF1, AKAP8L, ALDH1A1, ANKRD23, ANKRD61, ASPM, ASRGL1, ATG4C, BEND5, C1QA, CCDC28A, CCNG1, CCNG2, CCS, CD200R1, CDKN1B, CEACAM21, CENPQ, CENPT, CES3, CLK4, CNOT8, CPVL, CREBZF, CTXN1, DENND10, DEPDC7, E2F8, EDNRB, EEF1A2, EMB, EPM2AIP1, EPOR, EVI2A, FCGRT, FOLR2, FOXN2, FZD9, GAPT, GGTA1, GMNN, GPR82, GSDMA, GYG2, GYPC, HGF, HLF, HMGB2, HNRNPA1, HRNR, HYLS1, IGFBP4, IGSF22, KCND3, KLHDC3, KLRK1, LSM3, LUC7L, MARCKS, MARCO, MCEE, ME1, MIS18BP1, MKNK2, MON1A, MRO, MS4A6A, MXD3, MXD4, MYCBP, NANOS3, NASP, NR2C1, NUPR1, OLFML3, OSGEP, OTUD3, OXLD1, PALS1, POU2F2, PQBP1, PRDM10, PRMT3, PTPRN2, RAB33B, RAD51AP1, RGL3, RNASE1, RNASE2, RNASEH2C, RNF166, S100A8, S100A9, S100B, SAT2, SEMA3D, SESN1, SESN3, SKP2, SLC40A1, SMIM17, SPC24, SPC25, SPTLC3, ST6GALNAC3, TEAD4, TRAF3IP3, TTK, TUBD1, WNT5A, YPEL3, ZBTB16, ZC4H2, ZCCHC12, ZNF222, ZNF224, ZNF675

Column: TableS4.xlsx-S4D-Unnamed_2
Caption: be the top candidate for normalization of the SARS-CoV2 gene signature (Figs. 4A-B and **Table S4A**)
Genes (344): ABCA3, ABCB1, ABL2, ABLIM1, ABTB2, ACSS3, ACTN2, ACTR3B, ADAM8, ADAR, ADM, ADRA2B, AGRN, AHDC1, AHNAK2, AK4, AK5, AKIRIN2, ALDH1A2, ALDH1B1, ALOX5, AMMECR1L, AMZ1, ANKLE2, ANKRD28, APOBEC3A, APOL4, APOL6, AQP9, ARID5B, ATP10A, ATP1A1, ATP1B4, B3GALT6, B4GALT5, BATF2, BCL2L1, CCDC122, CCNA1, CCND1, CCR1, CCR4, CCR5, CD276, CD300E, CD300LB, CDC42EP1, CDH23, CDH4, CELSR1, CHI3L1, CHML, CHST2, CHSY1, CKB, CMPK2, COL15A1, COL1A2, COL27A1, COL5A3, COL6A1, COL6A2, COL6A3, COL8A2, CPE, CSF1, CSPG4, CTSK, CXCL10, CXCL11, DAGLA, DAPK2, DCSTAMP, DDX60, DDX60L, DHX58, DIRAS1, DOCK3, DOT1L, DPP4, DSC2, DTX3L, DTX4, DUSP6, DYRK3, EGR1, EGR2, EGR3, EHD3, EIF2AK2, ENDOD1, EPAS1, EPB41L1, EPHX2, EPSTI1, ETV5, EVA1C, EXT1, F2R, F3, FBXL5, FGFR1, FJX1, FLNA, FLNB, FLRT2, FLVCR2, FN1, FNIP2, FOSL1, FRMD4A, FSD1L, GALNT6, GALR1, GBP1, GBP4, GBP5, GDA, GDF3, GDPD5, GFOD1, GJB5, GMPR, GREM1, H1-0, H1-2, H2AC6, H2BC21, HAPLN3, HELZ2, HERC5, HERC6, HES6, HIVEP2, HIVEP3, HLX, HTRA3, IFI35, IFI44, IFI44L, IFIH1, IFIT1, IFIT2, IFIT3, IFIT5, IFITM1, IGF2R, IL1R1, IL1RN, IL7R, IPCEF1, IRF7, IRF9, IRS1, ISG15, ITGA3, ITGA5, ITGB3, ITIH4, ITPRIP, KANK1, KCNN4, KIAA0040, KIF1B, KMO, LARP1B, LBH, LCP1, LCP2, LEKR1, LGALSL, LONRF1, LONRF3, LRFN4, LRP12, LRP6, LSR, LTBP3, MAP2K3, MAPKAPK2, MARCKSL1, MICAL3, MICALL1, MIOS, MSC, MT1G, MX1, MX2, MYADM, MYC, MYD88, MYO1B, MYO1D, MYOF, N4BP2, N4BP3, NCS1, NDRG1, NEDD9, NEURL3, NFYA, NIBAN2, NIPAL2, NPC1, NRIP3, NUP62CL, OAS1, OAS2, OAS3, OASL, OCSTAMP, OGFOD1, OLIG2, PANX1, PAQR5, PARP12, PARP14, PARP9, PBX4, PCDH1, PCDHGC3, PCSK1, PDGFRL, PDP2, PHLDA1, PIWIL4, PLA2G4C, PLEC, PLEKHG4, PLSCR1, PLTP, PMFBP1, PML, PNPLA1, PNPT1, POPDC1, PPARD, PPARG, PPARGC1B, PPP2R2A, PPRC1, PSD3, PTGER2, PTPN1, PTPRE, RARRES1, RBM14, RCAN1, REC8, REEP6, RGCC, RGS20, RIGI, RSAD2, SACK1H, SAMD9, SAMD9L, SERF1A, SERINC5, SERPINE1, SH3BP5, SH3TC1, SHB, SHC4, SLAMF1, SLAMF6, SLAMF7, SLC1A4, SLC25A25, SLC25A51, SLC28A3, SLC35E4, SLC44A2, SLC4A8, SLC7A5, SLC9A7, SLCO4A1, SP110, SPINT1, SPN, SPRED1, SPRED2, SPRY2, SPTBN1, SRC, SRF, SRGAP1, SRXN1, SSC5D, STAC2, STARD8, STAT1, STIP1, STRIP2, SYNJ2, TASOR2, TCF7L2, TDRD7, TEX2, TFB2M, TGM2, THBD, TIMP3, TIPE3, TJP1, TLE1, TM4SF19, TMCC3, TMEM163, TNC, TNFRSF10A, TNFRSF9, TNFSF10, TNFSF14, TNFSF15, TNFSF18, TP53BP2, TRAF3IP2, TRIB1, TRIL, TRIM21, TRIM22, TRIM25, TRIM56, TRIM69, TRPC1, UBASH3B, ULBP1, ULBP2, ULK4, UPP1, USP18, USP2, VDR, WFS1, XAF1, ZCCHC2, ZDHHC5, ZEB1, ZNF438, ZNF621, ZNF697, ZNF763, ZNFX1

Column: TableS4.xlsx-S4D-Unnamed_4
Caption: be the top candidate for normalization of the SARS-CoV2 gene signature (Figs. 4A-B and **Table S4A**)
Genes (316): AAMDC, ABCC9, ABCD2, ABHD15, ABHD3, ACKR1, ACKR2, ACVR1C, ACVRL1, ADAM33, ADAMTSL1, ADAMTSL4, ADCY1, ADH1C, ADHFE1, ADIG, ADIPOQ, ADK, ADRA2A, AFF3, AGT, AGTR1, AKAP12, AMY2A, ANGPTL1, ANGPTL4, ARHGEF9, AS3MT, ATP1A2, ATP1A4, B3GALT2, BICC1, BKGD, BTNL9, C16orf89, C19orf12, C1QTNF9B, CA3, CA5B, CACNA1C, CACNA2D1, CADM3, CADPS2, CAMK2D, CASQ1, CAVIN2, CCK, CD163, CD300LG, CD36, CDH2, CDH4, CDK14, CDKN2C, CDO1, CEACAM8, CELF2, CES1, CFAP68, CHP2, CHPF2, CHRDL1, CHRNB4, CHST1, CIDEC, CLEC3B, CLMN, CLMP, CLSTN3, CMA1, CRAT, CSMD1, CTPS2, CUEDC1, CYGB, CYP2E1, CYP4B1, CYP4V2, CYYR1, DAB2, DAPK1, DDHD2, DENND2A, DEPP1, DGAT1, DHDH, DKK2, DOCK4, DPYD, DUSP26, EBF1, EBF3, ECHDC3, EEPD1, EGFL6, EMX2, ENG, ENPEP, ENPP3, ENTPD2, EPHX2, ESR1, EYA4, FABP3, FABP4, FAH, FAM117A, FAM13A, FAM171B, FBLN1, FCGRT, FCRL2, FFAR2, FGF18, FGFRL1, FXYD1, FXYD2, FZD4, GABRB2, GALNT15, GCSAM, GHR, GJC1, GLS, GNG13, GPC6, GPIHBP1, GPX3, GRIK1, GSTA3, GSTA4, GSTM5, GSTT2B, GSTZ1, GUCY1A1, GUCY1B1, GULP1, HACL1, HHEX, HIBCH, HJV, HOXA3, HRCT1, HS3ST3B1, HS6ST2, HTRA3, IGFBP3, IGFBP6, IL31RA, IL33R, ILDR2, IVD, JAM2, KANK2, KCNA1, KCNJ14, KCNJ8, KCNMA1, KIAA0408, KIF13A, KLF2, KLF9, KLHL13, LAMA4, LDB3, LHFPL2, LIMS2, LIPE, LRMDA, LRRC3, LSAMP, MAGEH1, MAN1A1, MAN1C1, MC2R, MGLL, MKX, MLIP, MMD, MSRA, MYL1, MYOM1, MYOM2, MYRIP, NAV1, NBL1, NCAM2, NEGR1, NFATC1, NHERF2, NMRK2, NPR3, NPY1R, NR1H3, NRG4, NRN1, NRP1, NTRK2, OPCML, OPN3, OSBPL6, OSR1, OSR2, PAPPA2, PARD3B, PCK1, PCLO, PCOLCE2, PDE1A, PDE4DIP, PDGFC, PDGFRB, PDZRN4, PEG3, PFKFB1, PKIA, PLA2G2D, PLCB1, PLCB4, PLIN4, PLIN5, PLP1, PLTP, PNPLA2, PON1, PON3, POPDC1, PPARG, PPP1R9A, PRXL2A, PTGFR, PTN, PTPRB, RAB3IL1, RALGPS1, RBFOX1, RBP4, RBP7, RBPMS, RGS5, RHOBTB1, RNASE6, ROBO4, ROPN1L, RWDD3, S1PR1, SCARA5, SCN7A, SDK1, SESTD1, SGCE, SIX1, SIX4, SLC1A3, SLC1A5, SLC25A23, SLC26A7, SLC27A2, SLC36A2, SLC43A1, SLC7A10, SLCO2B1, SMOC1, SMPX, SNCG, SNTG2, SORBS1, SORBS2, SPHKAP, SRRM4, SSPN, ST6GALNAC5, STARD13, SULT1A4, SUPT3H, SYNE1, SYPL2, TCEAL1, TCF24, TDRP, TEK, TGFBI, TGFBR3, THBS3, THSD1, TLCD3B, TMEFF2, TMEM229A, TMEM45B, TMOD2, TMT1B, TMTC2, TNXB, TPSD1, TRARG1, TRPC1, TSC22D4, TSHR, TSLP, TSPAN12, TSPAN8, UNC45B, VNN1, VTN, WFDC3, WNT16, ZBED3, ZBTB10, ZBTB16, ZBTB20, ZBTB4, ZDHHC2, ZFHX3, ZFHX4, ZFYVE21, ZNF385B

Column: TableS4.xlsx-S4D-Unnamed_6
Caption: be the top candidate for normalization of the SARS-CoV2 gene signature (Figs. 4A-B and **Table S4A**)
Genes (325): ADAMTS1, ADAMTS16, ADAMTS20, ADAMTS9, ADAR, ALCAM, ALDH1A3, ALOX15, ANKRD66, ANPEP, APLP1, APOL4, ARC, AREG, ARHGAP42, ASF1B, ATP13A4, AURKB, BAMBI, BATF2, BDH1, BHLHA9, BMP7, BMP8A, BNC1, BRD1, BUB1, BUB1B, C1orf35, CA12, CA2, CALHM4, CAPN12, CAPN8, CCDC18, CCDC68, CCDC71L, CCDC93, CCL1, CCL22, CCL3L3, CCL4L1, CCL5, CCNB2, CCNF, CD8A, CDC7, CDCA2, CDCA5, CDCA8, CDH6, CENPE, CENPN, CENPU, CHEK1, CHI3L1, CIT, CLEC7A, CNTFR, COL18A1, COL9A3, COPS9, COTL1, COXFA4L3, CPAP, CRYBA4, CRYM, CSDC2, CTH, CTSC, CTSE, CXCL10, CXCL11, CXCL9, CXCR6, CYTIP, DBF4, DCBLD1, DDX60, DHX58, DNMT3L, DUSP2, E2F8, EHF, ELF5, ENAH, ENC1, ENDOU, EPHB1, ERC1, ERICH6, ERO1A, EVA1A, EXOSC6, FAM47E, FASLG, FBP1, FCRLA, FHL2, FLRT3, FLT1, FOXC1, FOXN1, FSCN1, FZD5, G2E3, GALNT6, GBP2, GBP3, GCH1, GDPD5, GGTLC3, GJA3, GJB2, GJB6, GOLGA7B, GPRC5A, GPRC5D, GSDMA, GZMA, GZMB, HAS2, HASPIN, HELLS, HERC6, HIPK3, HOXC13, HSPA14, IDO1, IFNG, IGSF3, IGSF8, IKZF3, IL18BP, IL23A, IL27RA, IL2RB, IL4R, ILKAP, INSL6, INTS7, IRF1, IRF7, IRGM, IRX4, JMY, KCNK5, KIF18B, KIF22, KIF26B, KIF2C, KLK6, KLRC1, KNTC1, KRT26, KRT28, KRT31, KRT32, KRT33B, KRT35, KRT36, KRT6C, KRT71, KRT72, KRT75, KRT82, KRTAP17-1, KRTAP26-1, KRTAP4-2, KRTAP4-6, LBH, LCK, LCN2, LDLRAD4, LOC102723475, LRAT, LRP8, LRR1, LRRC15, LRRC4, LRRC75B, LTB, LY6G6D, LYG2, LZTS1, MAP6, MARK1, MBOAT4, MCM10, MFGE8, MICAL2, MLKL, MLST8, MMS22L, MSI1, MSX2, MYBL2, NCAPG, NFIL3, NFKBIE, NIM1K, NPPB, NPY, OAS2, OAS3, OLAH, OLR1, OTOP2, OTUD7A, PACSIN1, PADI1, PADI3, PADI4, PAG1, PARP14, PARP9, PCLAF, PDCD1, PDLIM7, PGM2, PGP, PIGM, PINLYP, PINX1, PIP5K1B, PLA2G4E, PMEPA1, PORCN, PPARGC1B, PPIF, PPP1R3B, PRSS27, PRSS53, PSRC1, PTPN22, RAB19, RAB3IP, RAD54B, RET, RFXANK, RGS16, RIGI, RNF149, RNF157, RNF182, RNF41, RTKN2, RTP4, S100A3, SAMHD1, SERPINA9, SHB, SHCBP1, SHISA9, SKA1, SKA3, SLC10A6, SLC20A1, SLC34A2, SLC39A2, SLC40A1, SLC4A1, SLC4A11, SLC5A8, SLC7A11, SLCO1A2, SLCO2A1, SLCO4C1, SLCO5A1, SMOX, SNN, SNX10, SOCS5, SORCS2, SOX13, SPAG5, SPDL1, SPECC1, SPP1, SPRR1A, SPTSSB, STAT1, STAT2, STAT4, STEAP1B, STOX1, STYK1, SYN3, TAF1D, TAS1R2, TBC1D30, TCHHL1, TEDC1, TENT5B, TES, TGM3, TGM6, TICRR, TMEM169, TMEM229B, TMEM268, TMPRSS11A, TMPRSS2, TNF, TNFRSF9, TNFSF10, TNFSF11, TRAIP, TRAK1, TSPAN33, TTC22, TTYH3, TXLNA, UBD, UCK2, UNC5B, UPK1B, USP43, VSIG8, WDHD1, WHRN, XPO4, ZBP1, ZFAND5, ZYX

Column: TableS3.xlsx-S3A-Table_S3A_Differentially_expressed_genes_in_NHBE_and_A549_cells_after_SARS-CoV2_infection
Caption: repressed 178 and 40 genes, in NHBE and A549 cells, respectively (Fig. 3A and **Table S3A**)
Genes (358): ABHD13, ACER2, ADAM8, ADRB2, ALDH3A1, ALOX15B, AMTN, ANKRD12, AP3S1, ARHGAP5, ASB2, ATG16L2, ATP5MF-PTCD1, BCL2A1, BCL2L11, BCL3, BIK, BIRC3, BLNK, BLOC1S5, BMP2, BORA, BPGM, BPIFA1, BST2, C1D, C1QTNF1, C1R, C1S, C3, CALML3, CAPN12, CAPS, CCDC122, CCDC74A, CCL20, CCNG1, CCNO, CDC42EP2, CDKN2C, CENPA, CENPH, CEP44, CES1, CFAP96, CFB, CISD2, COL8A1, CORO1A, COXFA4L3, CRCT1, CSF2, CSF3, CSTB, CXCL1, CXCL14, CXCL2, CXCL3, CXCL5, CXCL6, CXCL8, CYP27B1, CYP2B6, CYP4F3, DBP, DDX28, DHX58, DNAJB4, DRAM1, DTD2, DTWD1, DTX2, DUOX2, DUSP4, DXO, EDN1, EFCAB7, EFNA1, EHD1, EPHA4, EPSTI1, ETFRF1, EXTL2, EYA1, FABP6, FBXW10B, FEZ1, FGF1, FNDC4, FOSL1, FOXQ1, FRRS1, G0S2, GALNT4, GCNT4, GPNMB, GPR176, GPR75-ASB3, GSTA4, GULP1, HBEGF, HCAR3, HELZ2, HEPHL1, HES4, HHLA2, HMGN5, HMMR, HOOK1, HSD17B2, HSD17B3, HSF4, HSH2D, HYAL1, ICAM1, IER3, IFI27, IFI35, IFI44, IFI44L, IFI6, IFIH1, IFIT1, IFIT3, IFITM1, IFITM10, IFITM3, IFT74, IGFL1, IKBKE, IL1A, IL1B, IL32, IL36G, IL6, IL6R, IL7R, IMPA2, INHBA, IRAG2, IRAK2, IRF2BPL, IRF7, IRF9, ISG15, ITGB3BP, IVL, KCNG1, KIF20B, KLK12, KRT15, KRT23, KRT24, KRT4, KRT6B, KYNU, LCA5, LCN2, LENG9, LGALS7, LGALS9, LIF, LIPT1, LMBRD2, LTB, LY6D, LYPLAL1, LYSMD2, MAB21L3, MAB21L4, MAD2L1, MAF, MAFF, MAP3K8, MCOLN3, MICOS10-NBL1, MLPH, MMGT1, MMP1, MMP13, MMP9, MRGPRX3, MSLN, MT1G, MX1, MX2, MXRA5, MYEOV, MYLK, NCCRP1, NCF2, NDC80, NEDD9, NFKB2, NFKBIA, NFKBIE, NFKBIZ, NME1-NME2, NPIPA7, NUDT4B, OAS1, OAS2, OAS3, OLFML2A, OSBP2, OTUB2, PARP12, PARP9, PBLD, PBX1, PCDH7, PDF, PDGFB, PDZK1IP1, PFDN4, PGLYRP4, PHEX, PI3, PID1, PLAT, PLAUR, PLSCR1, PMF1-BGLAP, POU2F2, PPAN-P2RY11, PPP1R3C, PRDM1, PRKACB, PROS1, PRR15, PRSS3, PSMB9, PSMG4, PTAR1, PTCD1, PTPRZ1, RAB15, RAB30, RAD54B, RAET1L, RASD2, RBM14-RBM4, RELB, RELT, RGCC, RHCG, RHOF, RHOV, RND1, RNF122, RNF139, RO60, RPL17-C18orf32, RPS10-NUDT3, RWDD2A, S100A12, S100A7, S100A8, S100A9, S100P, SAA1, SAA2, SAA2-SAA4, SAMD9L, SAMHD1, SASS6, SCNN1B, SCOC, SELENOP, SENP7, SENP8, SERPINA3, SERPINB1, SERPINB13, SERPINB2, SERPINB4, SESN3, SGPP2, SLAMF9, SLC16A13, SLC25A19, SLC25A37, SLC35F5, SLC6A14, SLF2, SLITRK6, SLX4IP, SMIM19, SMPDL3A, SMTN, SOCS3, SOD2, SPC25, SPON2, SPRR1A, SPRR2A, SPRR2D, SPRR2E, SPRY4, SPTLC3, STC1, SULT1A3, SULT1A4, SULT2B1, TBC1D3C, TCEAL7, TCIM, TCN1, TFCP2L1, TGFB3, TGIF2-RAB5IF, TGM1, TGM2, THBD, TINCR, TLCD1, TLR2, TMEM117, TMEM135, TMEM171, TMEM60, TMT1A, TNF, TNFAIP2, TNFAIP3, TNFRSF6B, TNIP1, TP53INP1, TRIM47, TRIML2, TSC22D3, TSEN15, TTLL11, TUBA1C, TUBB3, TYMP, UBD, UPK2, URGCP-MRPS24, USP1, VAV3, VTCN1, WNT4, XAF1, XDH, ZBED2, ZBTB12, ZC3H12A, ZCCHC10, ZG16B, ZNF117, ZNF138, ZNF180, ZNF354B, ZNF493, ZNF518A, ZNF813, ZP3

Column: TableS3.xlsx-S3A-Unnamed_5
Caption: repressed 178 and 40 genes, in NHBE and A549 cells, respectively (Fig. 3A and **Table S3A**)
Genes (114): AMDHD2, APOL1, BCL2A1, BEX2, BIVM-ERCC5, C1R, C1S, C3, C6orf52, CCDC18, CCL20, CCL5, CEMP1, CFB, CFH, CIMAP1B, COL1A1, CP, CRABP2, CXCL2, CXCL3, CXCL5, CXCL8, DDIT3, DDX60, DDX60L, DMC1, DTX3L, EAF2, EHF, EIF2AK2, FGA, FGB, FGG, FILIP1, GAL, GBP3, GCAT, HELZ2, HERC5, HERC6, HLA-F, HORMAD1, IFI16, IFI27, IFI35, IFI6, IFIH1, IFIT1, IFIT3, IFIT5, IFITM1, IFITM3, IRF7, IRF9, ISG15, KRT4, LAP3, LGALS3BP, MMD, MNS1, MSANTD3-TMEFF1, MSMP, MX1, NDUFC2-KCTD14, NECAB2, NOSTRIN, NPIPA5, NUCB2, NUPR1, OAS1, OAS3, OASL, OSGIN1, PARP10, PARP12, PARP14, PARP9, PDK4, PHF11, PI3, PLA2G4C, PLSCR1, PNPT1, PRRT2, PTGS2, PVRIG, RAP1GAP, RBP7, REC8, RIGI, SAA1, SAMD9, SAMHD1, SAT1, SERF1A, SERPINA3, SERPINI1, SHFL, SHH, SNAP25, SP100, SP110, STAT1, STEAP1, SYNE1, TEKTIP1, TRIM14, TRIM34, TRIM6-TRIM34, TYMP, UAP1L1, UBE2L6, USP18

Column: TableS3.xlsx-S3B-Unnamed_3
Caption: repressed 178 and 40 genes, in NHBE and A549 cells, respectively (Fig. 3A and **Table S3A**)
Genes (165): ADAM8, ADRB2, ALOX15B, AMTN, ASB2, ATG16L2, BCL2A1, BCL3, BIK, BIRC3, BMP2, BPGM, C1QTNF1, C1R, C1S, C3, CAPN12, CCL20, CES1, CFB, COL8A1, COXFA4L3, CSF2, CSF3, CSTB, CXCL1, CXCL2, CXCL3, CXCL5, CXCL6, CXCL8, CYP27B1, DHX58, DRAM1, DTX2, DUOX2, DUSP4, DXO, EDN1, EFNA1, EHD1, EPSTI1, FABP6, FBXW10B, FEZ1, FOSL1, GPR176, HBEGF, HCAR3, HEPHL1, HSD17B2, HYAL1, ICAM1, IER3, IFI27, IFI44, IFI6, IFIH1, IFIT1, IFIT3, IGFL1, IKBKE, IL1A, IL1B, IL32, IL36G, IL6, IL7R, INHBA, IRAK2, IRF9, KCNG1, KRT23, KRT24, KRT6B, KYNU, LCN2, LENG9, LGALS9, MAFF, MAP3K8, MMP1, MMP13, MMP9, MRGPRX3, MX1, MYEOV, NCCRP1, NCF2, NEDD9, NFKB2, NFKBIA, NFKBIE, NFKBIZ, NME1-NME2, NPIPA7, OAS3, OSBP2, OTUB2, PARP12, PDGFB, PDZK1IP1, PGLYRP4, PI3, PID1, PLAT, PLAUR, PLSCR1, POU2F2, PRDM1, PRSS3, PSMB9, PSMG4, RAET1L, RELB, RELT, RHCG, RHOF, RHOV, RND1, S100A12, S100A7, S100A8, S100A9, SAA1, SAA2, SAMD9L, SAMHD1, SERPINA3, SERPINB1, SERPINB2, SERPINB4, SGPP2, SLC16A13, SLC25A19, SLC25A37, SMTN, SOCS3, SOD2, SPRR1A, SPRR2D, SPRR2E, SPRY4, STC1, SULT2B1, TGM2, TLCD1, TLR2, TMEM171, TNF, TNFAIP2, TNFAIP3, TNFRSF6B, TNIP1, TRIM47, TRIML2, TTLL11, TUBA1C, UBD, UPK2, WNT4, XDH, ZBED2, ZG16B, ZP3

Column: TableS3.xlsx-S3B-Unnamed_8
Caption: repressed 178 and 40 genes, in NHBE and A549 cells, respectively (Fig. 3A and **Table S3A**)
Genes (89): ABHD13, ACER2, ALDH3A1, ANKRD12, ARHGAP5, BCL2L11, BLNK, BLOC1S5, BORA, C1D, CCDC122, CCNG1, CDKN2C, CEP44, CISD2, CYP2B6, CYP4F3, DNAJB4, DTWD1, EFCAB7, EPHA4, EXTL2, EYA1, FGF1, FOXQ1, FRRS1, GALNT4, GCNT4, GPNMB, GSTA4, GULP1, HES4, HHLA2, HMMR, HSD17B3, IMPA2, IRF2BPL, KIF20B, LCA5, LIPT1, LMBRD2, LY6D, LYPLAL1, LYSMD2, MAB21L3, MAD2L1, MAF, MXRA5, MYLK, NDC80, OLFML2A, PBX1, PCDH7, PFDN4, PHEX, PMF1-BGLAP, PPP1R3C, PRKACB, PROS1, PRR15, PTPRZ1, RAB30, RAD54B, RBM14-RBM4, RGCC, RNF139, SCNN1B, SCOC, SENP8, SERPINB13, SESN3, SLC35F5, SLITRK6, SLX4IP, SMIM19, SPTLC3, TFCP2L1, TGFB3, TMEM117, TMEM135, TP53INP1, TSC22D3, TSEN15, USP1, VAV3, ZBTB12, ZCCHC10, ZNF180, ZNF354B

Column: TableS3.xlsx-S3B-Unnamed_13
Caption: repressed 178 and 40 genes, in NHBE and A549 cells, respectively (Fig. 3A and **Table S3A**)
Genes (94): ADRB2, ALOX15B, BCL3, BIK, BIRC3, BMP2, BPGM, C1QTNF1, C1S, C3, CAPN12, CDC42EP2, CFB, CXCL2, CXCL8, DRAM1, DUSP4, DXO, EDN1, EFNA1, EHD1, FABP6, FBXW10B, FOSL1, ICAM1, IER3, IFI27, IFI35, IFI44L, IFI6, IFIT3, IFITM1, IFITM3, IL1A, IL1B, IL7R, INHBA, IRF7, IRF9, ISG15, KCNG1, KYNU, LCN2, LGALS9, LIF, MAFF, MAP3K8, MMP9, MX1, MYEOV, NEDD9, NFKB2, NFKBIA, NFKBIZ, NME1-NME2, OAS1, OAS2, OAS3, OSBP2, PARP9, PDGFB, PI3, PID1, PLSCR1, PRDM1, PSMG4, RELT, RHOF, RHOV, S100A8, S100P, SAMHD1, SERPINB1, SLC16A13, SLC25A37, SLC6A14, SMTN, SOCS3, SOD2, SULT2B1, TGM2, TLCD1, TNFAIP2, TNFAIP3, TNFRSF6B, TRIM47, TRIML2, TTLL11, TUBA1C, TUBB3, UBD, XDH, ZG16B, ZP3

Column: TableS3.xlsx-S3B-Unnamed_18
Caption: repressed 178 and 40 genes, in NHBE and A549 cells, respectively (Fig. 3A and **Table S3A**)
Genes (51): ABHD13, ALDH3A1, AP3S1, BCL2L11, C1D, CENPH, CYP4F3, DTD2, DTWD1, FGF1, FOXQ1, GALNT4, GCNT4, GSTA4, HSD17B3, IL6R, IMPA2, IRF2BPL, ITGB3BP, KIF20B, KRT15, LCA5, LMBRD2, MAB21L3, MAF, MCOLN3, MLPH, MYLK, OLFML2A, PBX1, PCDH7, PPP1R3C, PRKACB, PROS1, PRR15, PTAR1, RAB30, RAD54B, RBM14-RBM4, SENP8, SESN3, SLITRK6, SLX4IP, TFCP2L1, TMT1A, TSC22D3, TSEN15, URGCP-MRPS24, USP1, VAV3, ZCCHC10
